Paper: PMC4227137
Source: Rummagene, which extracts columns of genes from supplementary tables. Genes are given as human symbols even where the study used another organism, and not in the table's order.

Column: bcr3689.nxml--Gene_symbol
Caption: and in ER + as well as ER + tumor tissue analyses (see Table **5**)  Forty-one genes associated with parity across all three gene set enrichment analyses aCD163L1FCGR2AALOX5APVNN1CD33CD28FCGR2BEAF2LCP2IL10RABLNKSAMSN1CYB5R4HTR2BTTC7AATP6V1FTLR7ANKRD27ITGAMCCDC109BCPVLLEPROTL1CCR1S100A10ALG14SLC7A7CHRDL1S100A4ITGAECCL2CYP4X1CCNDBP1TNFSF13BBLVRAC8orf40BIN2CD48TSG101GLRXB3GALT4
Genes (40): ALG14, ALOX5AP, ANKRD27, ATP6V1F, B3GALT4, BIN2, BLNK, BLVRA, CCL2, CCNDBP1, CCR1, CD163L1, CD28, CD33, CD48, CHRDL1, CPVL, CYB5R4, CYP4X1, EAF2, FCGR2A, FCGR2B, GLRX, HTR2B, IL10RA, ITGAE, ITGAM, LCP2, LEPROTL1, MCUB, S100A10, S100A4, SAMSN1, SLC7A7, SMIM19, TLR7, TNFSF13B, TSG101, TTC7A, VNN1

Column: bcr3689-S1.xlsx-Table_S2-Unnamed_1
Caption: patients, the subset of 227 patients had significantly larger and node-positive tumors (Additional file **1**)  Additional file 1Supplementary tables. Table S1. Distribution of etiologic factors and clinical characteristics among PBCS breast cancer cases with (n = 227) and without frozen tumor tissues (n = 1,916). Table S2. List of genes for the parity signatures previously published by Belitskaya-Lévy et al.[12] (202 upregulated and 16 downregulated) and Asztalos et al.[24] (8 upregulated and 8 downregulated). Table S3. Genes, fold changes, SAM FDRs and P-values for the 251 genes significantly upregulated in normal breast samples of parous compared to nulliparous cancer-free PVLSI women. “Yes” in columns “coreN”, “coreN+”, and “coreT+” indicate probes most associated with parity in GSEA analyses based on cancer-adjacent normal tissues overall, cancer-adjacent normal ER-positive tissues, and in ER-positive tumor tissues, respectively. Table S4. GO biological processes (n = 219) and molecular functions (n = 44) significantly enriched (P < 0.01) by the 251 genes significantly upregulated in normal breast samples of parous compared to nulliparous cancer-free PVLSI women  Click here for file
Genes (187): ADRA2A, AGR2, AGR3, AMY2B, ANGPT1, ANKRD10, ARGLU1, ARL4C, ARMCX4, ATG16L2, B2M, BMPR1B, BTNL8, CALML3, CAPN3, CAPN8, CASP4, CBX3, CCDC14, CCDC74A, CCL21, CCNL1, CCNL2, CD36, CD69, CDCA7, CDH1, CDK12, CDK3, CDK5RAP3, CENPK, CEP95, CFAP91, CGN, CIRBP, CLDN10, CLGN, CLK4, CLSTN2, CMYA5, COL16A1, COL1A1, COL27A1, COL7A1, CREBZF, CSNK1A1, CYTH2, D2HGDH, DDX17, DIDO1, DNAAF4, DNAJC12, DOCK9, DRC11, DSC3, DSG3, DYNLT2, EFHC1, EGFL8, EIF3B, ENGASE, ENOSF1, ENPP5, EPM2AIP1, ERBB2, ESR1, ESR2, EZH2, FASTKD2, FGFR3, FNBP4, FRG1, FUBP1, FYB2, GOLGA8A, GOLGA8B, GPM6B, GREM2, HINT1, HNRNPA1, HNRNPA2B1, HNRNPD, HNRNPDL, IL17RB, IL7R, INTS6L, INTU, KAT2A, KCNE1, KCNH8, KERA, KLK7, KRT15, L3MBTL1, LBP, LUC7L3, LYPD6, MBD4, MCTP1, MCTS1, MGP, MPPED2, MYB, MYO15B, MYO1C, NANOS1, NDUFB8, NFKBIZ, NINL, NPHP3, NRXN1, NSG1, NTF4, OGT, ORMDL1, OXTR, PABPC1L, PABPN1, PALM2AKAP2, PAN2, PARM1, PDCD5, PDLIM4, PDZD2, PGR, PIGL, PILRB, PNISR, PNMA8A, PNN, PREX1, PRP4K, PRPF39, PTN, RALGAPA2, RBM6, RBMX, RGS1, RIMKLB, RNF183, RPL10, RPL37A, RPS24, RSKR, RSRP1, RYR3, SBSPON, SCUBE2, SELENOH, SERPINA1, SFI1, SFPQ, SGSM2, SLC25A27, SLF2, SNRNP200, SOX17, SREK1, SRSF5, SRSF7, STC2, SUCNR1, SYCP2, TAF1C, TGFB3, TIMP2, TRAF3IP3, TRAF5, TRMT9B, TSPOAP1, TTC14, TTC6, UQCC1, USP34, VAMP1, VEGFA, VLDLR, VMP1, WDR90, WSB1, ZDHHC11, ZMAT1, ZNF207, ZNF404, ZNF692, ZNF711, ZNF83

Column: bcr3689-S1.xlsx-Table_S3-Unnamed_1
Genes (236): ABLIM2, ACOT4, ACRBP, ADAP2, ADORA3, AGPS, AIF1, ALG14, ALOX5AP, AMPD3, ANG, ANKRD27, ANXA3, APH1B, ARHGAP9, ATP5PD, ATP6V0A2, ATP6V1F, ATP8B4, B3GALT4, BIN2, BLCAP, BLNK, BLVRA, BPGM, BRI3, BST1, C19orf53, C3AR1, C5orf22, CA1, CACNA2D3, CACNA2D4, CCL2, CCL3, CCNDBP1, CCR1, CD14, CD163L1, CD244, CD247, CD28, CD300A, CD33, CD38, CD48, CD53, CD68, CD83, CD93, CDKN2A, CEACAM4, CHCHD7, CHRDL1, CISD3, CLEC4A, CLEC4G, CNGA1, CPVL, CRIP1, CRY1, CSF1, CYB5R4, CYBB, CYP4V2, CYP4X1, CYTH4, CYTIP, DAPK1, DERA, DHRS7, DOK2, DPEP2, DYNC1I1, DYNLRB1, DZIP1L, EAF2, EDA, EEF1AKMT1, EID3, EMB, EMC4, EN1, ENPP3, EPB41L3, EPB42, ESR2, EVI2A, EVI2B, FCGR2A, FCGR2B, FGF1, FPR3, FTL, FUOM, FYB1, GATM, GDF10, GLIPR1, GLP2R, GLRX, GPC4, GPR183, HAVCR2, HBD, HCAR3, HCK, HCLS1, HLA-DMA, HRH1, HSPA6, HTATIP2, HTR2B, IDNK, IL10RA, IL1R2, IL6R, IRF5, ITGAE, ITGAM, ITGB2, ITK, KCNQ1, KLHL6, LAMP2, LAT2, LCP1, LCP2, LEPROTL1, LGI2, LGMN, LILRA3, LILRA4, LILRB3, LMO1, LRP1B, MAF, MAFB, MAGI2, MAOB, MCUB, MDH1, MFAP4, MKX, MLIP, MRC1, MRPL20, MRPL40, MS4A4A, MSANTD4, MSR1, NCF1, NCF2, NCF4, NDFIP1, NLRC4, NOP10, NOX4, NPL, NXF3, ORMDL2, OTUD1, OTULINL, P2RX7, PEPD, PIK3CG, PLA1A, POMP, PRG4, PSTPIP1, PTGFR, PTGIS, PTGS1, PTPRC, PTPRO, PXDC1, RAB32, RASSF9, RMC1, RNASE6, RNF181, RNLS, RRAS2, S100A10, S100A4, SAMSN1, SCIN, SCN9A, SH2D4A, SIX1, SLA, SLC25A26, SLC37A2, SLC38A4, SLC66A3, SLC7A7, SLCO2B1, SMIM19, SMIM8, SNCA, SNRPB2, SPINK1, ST6GALNAC1, STX7, SYK, SYNDIG1, TAGAP, TASL, TATDN3, TBX21, TBXAS1, TFEB, TFEC, THEMIS2, TLR1, TLR3, TLR6, TLR7, TMEM128, TMEM242, TMEM70, TMOD1, TNFSF13B, TPK1, TRAF3IP3, TRIM6, TRNAU1AP, TSG101, TTC7A, VAV1, VENTX, VIT, VMO1, VNN1, WAS, ZFAND6
